Source: Rummagene, which extracts columns of genes from supplementary tables. Genes are given as human symbols even where the study used another organism, and not in the table's order.

Genes (71): TACR2, TACR1, CASP1, ADRB2, SSPN, MMP9, CCR5, CXCR1, HSD17B10, ERBB2, EGFR, RXRA, CLK3, DRD1, ADRB3, VIPR1, KCNH2, GALC, PPARG, HDAC6, ADRB1, PDE5A, GSK3B, NPY1R, DRD4, HRH1, KPNB1, CCR2, DRD3, DYRK4, ESR2, TBXAS1, RHEB, CALCR, EDNRA, ESRRG, CLK4, DYRK2, NR3C1, ESR1, TADA2A, DYRK3, RORC, CLK1, OPRM1, CCR4, CXCR2, MC3R, TSHR, OPRK1, FYN, PTAFR, MC5R, CDK5, TADA2B, CLK2, DRD2, MC4R, PTPRC, MMP1, OPRD1, HRH2, AGTR2, RAN, CTSG, LCK, SULT1C4, NPY2R, GLP1R, CNR1, CCKAR
Column: medi-104-e45406-s001.xlsx-S1-ChEMBL

Genes (95): DYRK1B, PTGS1, IDO1, RPS6KA3, MYLK, PLA2G2A, SRD5A2, ESR1, DHFR, BCL2, CA5B, ALPL, HSP90AA1, TACR2, QDPR, SRD5A1, ESRRG, ALOX15, CA7, LTA4H, SLC6A2, AKT1, ADRA2A, RAF1, NR1H4, ESR2, PARP1, SLC6A3, CYP19A1, DRD3, FGFR1, DAO, HSP90AB1, MMP9, PHLPP2, MMP2, SLC6A4, SHBG, MAP2K1, NR1I2, CA13, AR, TYR, BRAF, NR1H3, CLK1, HTR3A, ALOX5, HDAC6, PAK1, HTR2B, PLEC, CHRM1, ADORA3, ADRA2B, FASN, RORC, MAPK10, HTR6, DRD2, IGF1R, ADRA2C, KCNN4, JAK3, ROCK1, ADRB3, DUSP3, DYRK1A, DRD4, JAK2, PTGS2, HTR2A, ASAH1, ACHE, CA5A, MAPK9, CTSK, MMP1, MAPT, CHRM3, BCL2L1, EPHX2, UPP1, TRAP1, RIPK2, CA14, FTO, DRD1, PRKACA, HDAC1, TRPA1, HRH4, ALOX12, CA2, CA4
Column: medi-104-e45406-s001.xlsx-S1-SwissTargetPrediction

Genes (19): CA3, AR, RPS6KB2, IMPA1, ESRRG, MB, ALOX15, ESR1, UQCRB, NMUR2, TAAR1, SLC22A3, SHBG, APP, ADRB2, ABAT, HTR6, ESR2, ALDH5A1
Column: medi-104-e45406-s001.xlsx-S1-SEA

Genes (387): SLC2A3, SLCO4A1, DDX31, MYC, ING1, OSM, CFAP45, MRPS33, NOD1, RGS2, FBXL2, MLF1, CCNL1, SPIN1, FOS, CACNA2D1, ORC1, PELI1, SARS2, PDE4B, PTP4A1, JUND, CEBPZ, LCAT, RSAD2, MAFF, NPAP1, MAPKBP1, TNFAIP3, UGCG, MGAM, LRCH1, NR4A1, CDC42EP2, SPHK1, STC2, ZNF124, BCL2L10, ASNS, HSPH1, CHST15, ATP8B4, LMX1B, QPCTL, IER5, CYP2E1, GPM6A, EFNA2, CH25H, SIX1, PMAIP1, LPAR6, DDX21, UQCR10, GNAT2, SLC25A37, BMP2, ADAMTS9, EGR1, IL1R1, MSX1, PRKN, GPR183, CAPN9, UCP3, SCML1, RHOBTB1, HAS1, CADM4, GOLIM4, ZNF112, IL1B, CXCL3, BTG2, DCAF13, NDUFA3, DNAJC3, CCL20, RGS13, KLF6, SOX9, ITPR3, PIM1, PPP1R15A, DGKE, ARID5A, CACNG4, NAMPT, DNAJB1, KLHL29, SLC9A5, HSF4, CHORDC1, SERPINE1, RGS1, OR2S2, TRAF4, CFAP69, AMH, JUN, SGK1, CXCL8, CCN1, BDKRB2, TUBB2A, GPRC5A, RUFY2, CABP2, IL6R, KLHL2, HES1, ATG16L1, PPM1H, IER3, DNAJB14, GRB7, PPP1R3C, ATF3, SAMD4B, DKK2, DCAF4, ODF2, ACR, DENND3, FYCO1, KDM7A, TFR2, GPR4, FOXC1, NXT1, LRRC37A2, SOCS3, IRF1, BANK1, CDKN1A, MAK, ZNF132, ZNF780B, SGPP1, ANKRD55, KLF2, NLRP1, FOXC2, DCAF6, CCL8, CCL2, PLXDC2, CHRNB2, TNFRSF10B, ANKZF1, DDX6, SRSF7, SNAPC1, NAA15, ZBTB38, NFKBIA, IFIT1, CELF3, PLEKHH3, TFRC, PANX1, RND1, TARS1, FOXO4, FGF9, ENDOU, H2BC11, TICAM1, OVOL3, GRHL2, PPRC1, KLF4, ALDH5A1, CXCL2, BHLHE40, IER2, PTPN7, NFIC, RS1, FGF22, AKIRIN1, UBL4A, HIRIP3, BTG3, NFIL3, ZKSCAN7, GINS3, PHKG1, SAT1, POLR3K, EHHADH, DDX43, MAP3K8, PHLDA1, MICAL1, TMEM106C, SMAD7, SRRM2, BAZ1A, HSPA5, TIPARP, ISG15, ZFP36, SLC6A3, IFI6, EBLN2, MSTN, HKDC1, HSPA1A, PIGA, FOSB, KCNK15, SLC14A1, IL17RB, GDF15, SLC9A8, CLCF1, LHPP, ARC, THBD, PLK3, SIK1, SCN1B, CD83, MX2, DDX60, MBL2, EGR3, SLC24A2, DUSP2, GEM, DUSP5, MX1, TMEM74B, KRI1, MAOB, RORA, PHACTR1, WWC1, PRKCG, PTGS2, IFI44, CCDC170, EIF2AK3, TMEM177, GUCY2D, DCLK2, RGS16, ELL2, ZBED8, PCBD1, GMEB1, NFKB2, SEMA4C, ZBTB3, ID2, GALR2, H2AC18, C1orf56, HTR1E, MUC3B, TNF, IFIT3, NPIPA1, TSPYL2, HERC6, MAFK, AMFR, UGGT2, LIF, ICOS, SLC7A5, SSX2B, ZBTB43, LGALSL, NUP58, RPL17, KNG1, CCL4, CDK5R1, PSG5, SELE, CACNG5, NDRG1, PNP, IFIT2, LDLR, EGR2, SIGLEC5, ARHGAP33, QTRT1, ANGPTL4, PTPRH, KLHL4, RNF19A, CCZ1B, SEC31B, NR4A2, CHD1, DONSON, LIMCH1, DUSP1, NOX3, ERF, TNFRSF10D, USP36, ARL4C, GATM, IFI44L, ZBTB25, BRD4, RND3, PSMB9, AFF4, ICAM1, MACIR, GADD45B, IL6, HSPA6, FAM169A, C6orf15, GRAP2, FANCF, ABL2, HAVCR1, ZFHX3, MAP3K12, TRIB1, VGLL4, HTR2B, ANXA13, CHKA, RSRC1, NTSR1, CRY1, SNAI1, RPE65, ZNF550, TCIM, DUSP8, JUNB, MXD1, RRP1, GIMAP4, ANKRD11, FOLR1, PRICKLE3, IL1A, CCL3, FER, MUC6, CD69, ULBP2, UPP1, GCH1, REV3L, IFI27, BATF3, ERO1B, EMP1, PPIF, KRT34, HMGCS2, USP18, ITGA5, DYRK3, TAF1C, NR4A3, TEX13A, SLC2A14, FOSL1, SOCS1, INSIG1, FADS3, SH2D3A, S100P, TMEM254, BCL2L11, DUSP6, RIMS2, RNFT2, ZNF331, IL3RA, ALX3, CTAG2, MCL1, IRAK3
Column: medi-104-e45406-s001.xlsx-S4-module_yellow

Paper: PMC12582729
